Paper: PMC4736475
Gene lists read by software from the paper's tables and supplementary files (Rummagene). Names were converted to human gene symbols, whatever the organism studied; row order is not kept.

Column: 12967_2016_Article_789.nxml--Marker
Caption: Control MDM as well as MDM + TMVs expressed CD**1**  Phenotype analysis of MDM differentiated in the presence of TMVs. Percentages of positive cells (mean ± SD) in 5 independent cultures are presentedTMVs from:HLADRCD80CD86CD36CD163CD206CD115
Genes (6): CD36, CD80, MRC1, CSF1R, CD163, CD86
